Gene lists read by software from the paper's tables and supplementary files (Rummagene). Names were converted to human gene symbols, whatever the organism studied; row order is not kept.

Genes (7): MLH1, MLH3, MSH2, MSH6, PMS1, PMS2, RPA1
Column: TCA-14-3191-s002.docx-0-MMR
Caption: and cell cycle checkpoint based on the study by Dai et al. 18 (Table **S1**)  Table S1. Seventy‐four DDR genes involved in seven DDR pathways  Click here for additional data file

Genes (8): CUL4A, ERCC1, ERCC2, ERCC3, ERCC4, ERCC5, ERCC6, RPA1
Column: TCA-14-3191-s002.docx-0-NER
Caption: and cell cycle checkpoint based on the study by Dai et al. 18 (Table **S1**)  Table S1. Seventy‐four DDR genes involved in seven DDR pathways  Click here for additional data file

Genes (21): BAP1, BARD1, BLM, BRCA1, BRCA2, BRIP1, MRE11, NBN, PALB2, POLQ, RAD50, RAD51, RAD51B, RAD51C, RAD51D, RAD52, RAD54B, RAD54L, RECQL4, WRN, XRCC3
Column: TCA-14-3191-s002.docx-0-HR
Caption: and cell cycle checkpoint based on the study by Dai et al. 18 (Table **S1**)  Table S1. Seventy‐four DDR genes involved in seven DDR pathways  Click here for additional data file

Genes (13): BLM, BRIP1, FANCA, FANCB, FANCC, FANCD2, FANCE, FANCF, FANCG, FANCI, FANCL, FANCM, USP1
Column: TCA-14-3191-s002.docx-0-FA
Caption: and cell cycle checkpoint based on the study by Dai et al. 18 (Table **S1**)  Table S1. Seventy‐four DDR genes involved in seven DDR pathways  Click here for additional data file

Genes (7): ATM, ATR, CHEK1, CHEK2, MDC1, TOPBP1, WEE1
Column: TCA-14-3191-s002.docx-0-Cell-cycle_checkpoint
Caption: and cell cycle checkpoint based on the study by Dai et al. 18 (Table **S1**)  Table S1. Seventy‐four DDR genes involved in seven DDR pathways  Click here for additional data file

Genes (13): APEX1, MUTYH, NEIL1, PARP1, PARP2, PARP3, PARP4, PNKP, POLB, POLD1, POLE, TDG, XRCC1
Column: TCA-14-3191-s002.docx-0-BER
Caption: and cell cycle checkpoint based on the study by Dai et al. 18 (Table **S1**)  Table S1. Seventy‐four DDR genes involved in seven DDR pathways  Click here for additional data file

Genes (10): LIG4, NHEJ1, PARP3, POLL, POLM, PRKDC, RAD50, XRCC4, XRCC5, XRCC6
Column: TCA-14-3191-s002.docx-0-NHEJ
Caption: and cell cycle checkpoint based on the study by Dai et al. 18 (Table **S1**)  Table S1. Seventy‐four DDR genes involved in seven DDR pathways  Click here for additional data file

Paper: PMC10643798
